Gene lists read by software from the paper's tables and supplementary files (Rummagene). Names were converted to human gene symbols, whatever the organism studied; row order is not kept.

Genes (499): SPESP1, LPL, GABRQ, EPB42, SIGLEC9, RABGEF1, PTGER3, GDA, OR5F1, REG3A, TEF, PCDHGA3, DEFA1, TXNDC2, CRAMP1, PSKH2, KLHDC7B, STAB1, RPL36A, TEN1, SAGE1, MOGAT3, VGLL2, SIGLEC5, ZACN, MID1IP1, OR4C3, SKA3, KRTAP5-9, ZBED1, SH2D2A, KRTAP4-4, GTSF1L, SIGLEC6, GNLY, ZNF439, ZSCAN4, LALBA, PASD1, VDR, CNGA2, YOD1, SLC17A6, CYP17A1, MMP13, OR5D16, VSX2, ALPP, TBXA2R, IGFBP1, DEFA3, HOXA4, TGFB3, DCAF8L1, CTCFL, CDH16, TAS2R60, PYHIN1, TLX2, ALAS2, OR11H1, TRIM6-TRIM34, XIRP2, SLC36A3, TMOD4, TMEM108, HAND1, KCNA10, OR52A1, KLF14, CATSPER1, OR2M3, FLG2, CFHR5, RGS13, CENPX, IL17F, SH2D6, LCN10, UBQLNL, KRTAP19-8, GPRC5D, MAGEB1, OR2T34, TESMIN, MME, TRIM42, TMT1A, GRK7, GPR6, TMEM239, RDH8, AQP1, LRRC72, IFITM5, UMOD, SMTNL2, MUC17, DNPH1, C10orf71, CSN3, TAS2R38, RAX2, OR2M7, FBXO39, CLP1, TUBB1, CD1A, UGT2B4, FBLN2, CNR2, MYPN, SPATA31D1, CRISP3, SOX14, EDN1, CHURC1, ALKAL1, CNTD1, KRT33B, CD274, KLF16, PLIN1, HBG2, GADL1, MRGPRD, SLC10A1, UGT1A10, FAM228A, TMPRSS4, HOXB6, RAB41, RAB40C, ADGRG7, STON1-GTF2A1L, A2ML1, OR6C76, CXCL1, HBB, TEX44, ACTL8, GCM1, H2BC3, ACSM2B, MUSTN1, TYR, TSC22D3, CRYZ, DSPP, NPBWR2, G0S2, SCN3B, RPL21, ZNF580, RAD50, UGT1A6, HOXD13, PRDM13, LAPTM4B, TEDDM1, NR1I2, RESP18, SLC22A1, ZCCHC10, YIPF7, ROMO1, BCL2A1, MATN4, ATOH8, TAS1R2, OR3A2, ERVV-1, CERS1, ARMC12, DYTN, OR5H1, NAALADL1, PBOV1, RPLP2, EPX, OR10Z1, TRIM43, KRTAP12-3, IL2RB, PPARA, AFM, AQP5, MAGEB16, MMP3, ATP12A, LRRC15, FGF22, HOXA11, TXNDC5, CABS1, ZNF133, OR11H4, SSTR1, OR10A6, POU2F3, IL20, GALR2, NTN5, NACA2, OR4F5, CXADR, SYNGR4, KSR2, PTH1R, RHOH, ART5, OR2M2, KCNJ1, PCDHGA12, OPTC, GBX1, SLC6A5, TAS1R1, TKTL2, PGK2, OR5AS1, GH1, TMEM174, CHURC1-FNTB, IBA57, MYH1, CASP14, ANKRD33, KEL, CST9L, SPTA1, NAT2, OR2T12, SLC52A3, CSH1, MS4A10, SACK1B, LAX1, SLC35G3, NUDT8, COL8A1, DKK4, CYP2S1, OR6Q1, ZC3H11A, DRD3, SLC35A3, GPR50, GPR101, SERINC2, PLCXD1, KRT14, CLEC17A, COL10A1, OR6C70, OR52L1, NLRP5, TMEM260, GRAMD2A, PAX4, NEB, GJA3, ABCB5, C9, CNGA1, LY6D, AGTR2, UGT1A7, SERHL2, SDR42E1, GCG, OR10H4, IGFBP3, CPN1, AGXT, OR5AU1, MMP19, CHAT, LRIT1, CRYBG2, PYM1, DMRTC2, KRT3, ATP6V0E2, SP5, CLCA1, XRCC3, HRG, ALPG, ORAI2, S100A2, OR5M9, MS4A15, TM4SF19, OR5K3, TUBB3, XIAP, KASH5, GNG2, KPLCE, STIMATE-MUSTN1, KLRG2, SPAM1, HTR3D, GPR19, RXFP4, KRT2, SLC18A1, UBQLN3, MRM1, KRT75, B3GNT4, RPL27, CCDC185, KLHL31, IL36B, OR2M4, MAP1LC3B2, TGM5, OR6N1, GRIN3B, GARIN3, CYP7A1, HNF1B, CCDC27, ANGPTL6, RGCC, MOCOS, CD3G, SLC30A8, CPA2, CHRNA1, SCGB2A1, CDHR4, HYAL2, TIGD3, KIF19, OIT3, IRX5, PRRG1, FAM131B, BSPRY, FGA, TOPAZ1, OR1C1, SAP30, HBA2, AHSP, PRRG2, ORM1, PRG2, DPEP1, POU6F2, BTN1A1, TRAT1, OR4F21, QRFP, C8A, ZP1, OR4B1, VN1R4, NPPA, CHST14, TINAGL1, OR52M1, NR5A2, ADAD1, ADGRE1, OR8B3, FOXI2, LCT, HROB, INSM2, ACTRT2, HBE1, FGR, BNC1, JDP2, TCHHL1, HOXB13, ASCL5, AATF, SMIM21, MUC16, DEPDC1B, FSCN3, DAZL, PRDM7, XDH, ADCYAP1R1, HESX1, SH3RF2, HBA1, INSL5, OR5H6, CLDN14, CXCL13, OR52E2, LHX3, ITGAD, CER1, CHRNG, ADH7, MS4A2, OR51D1, ITIH6, ASB18, PRPS1L1, HYAL4, ZNF664, SCGB1C1, BPIFA3, TKTL1, CALCB, SIGLEC14, ZNF514, ONECUT2, ZSCAN10, CCR6, PRR36, HOXA2, ADIPOQ, KLHDC8A, SCP2D1, USP29, KRTAP5-6, KPRP, ADAM29, BTBD6, ESCO2, PRSS21, RWDD2B, PRR9, KRT84, OR7A5, TMPRSS15, POU4F3, CIDEC, NME1-NME2, DEFA1B, KRT86, CCKBR, DLX1, PXT1, TGIF2LX, KRTAP13-2, NYX, GRHL2, RHBDL3, CEACAM3, HHLA2, TAS2R39, TM4SF4, LAMB4, NRK, SLC71A1, TSLP, ENTHD1, PRR23C, LRRIQ4, SERPINA4, CD80, NKX2-5, AHRR, OR51F2, LRRC10B, OR4F15, OTOP1, CEACAM16, NR1I3, ADRA2B, ANHX, TRIM49, GTSF1, UBASH3A, DEFB127, OPN1SW, RGS5, OR6K2, OR51B5, KRT72, HSH2D, IGF2BP1, PTGER4, VENTX, LIPN, AADACL3, PDPR, PLA2G4D, KRTAP19-3, GSDMA, FOXN4, UGT1A1, CASTOR1, C1orf116, NAPRT, MMP10, ZNF841, DNAH8
Column: ijbsv14p0811s1.xls-Sheet1-Supplementary_Table_S1_Differentially_expression_genes
Caption: Supplementary Table S1  Click here for additional data file

Genes (67): CEBPE, MYCN, ESR1, TP73, TBX21, ATF1, CEBPD, ETS2, NR5A1, E2F4, MYB, IRF1, ATF3, MSC, REL, RUNX1, TWIST2, USF2, STAT1, NFYA, FOXM1, TFAP2A, SATB1, SREBF2, PGR, TFDP1, PAX5, SMAD3, CREM, FOXO1, SNAI1, HNF4A, STAT6, HNF1A, CUX1, KLF2, FOXO3, NR4A1, HMGA1, RUNX2, TCF4, AHR, GATA3, E2F1, SP4, SREBF1, MAZ, ZNF148, TWIST1, STAT4, GLI1, KLF8, ZEB1, USF1, SP3, HIC1, POU2F1, POU5F1, SPI1, ETS1, GATA6, AR, EGR1, TCF3, GATA1, MTA1, ETV4
Column: ijbsv14p0811s4.xls-Sheet1-Suplementary_Table_S4_Pivot_regulators_of_20_co-expression_modules
Caption: Supplementary Table S4  Click here for additional data file

Paper: PMC6036758
